Paper: PMC13799419
Source: Rummagene, which extracts columns of genes from supplementary tables. Genes are given as human symbols even where the study used another organism, and not in the table's order.

Column: v1.xml-Table_2-Gene_Protein_or_Pathway
Genes (10): CD36, FASN, ACACA, FABP4, SREBF1, PPARG, CEBPA, LPL, CEBPB, SCD
